Paper: PMC12635753
Source: Rummagene, which extracts columns of genes from supplementary tables. Genes are given as human symbols even where the study used another organism, and not in the table's order.

Column: wjg-31-42-111708.nxml-Table_4-Target
Genes (6): NFKBIA, RELA, NFKB1, FER, IKBKB, STAT3
